Source: Rummagene, which extracts columns of genes from supplementary tables. Genes are given as human symbols even where the study used another organism, and not in the table's order.

Genes (6): BCL2, PDE8B, GSTT2, COL5A2, BAX, THBS1
Column: 1471-2474-13-130.pdf-4-cMRG_a

Genes (14): BAX, BCL2, IGFBP4, FABP4, SOCS3, IGFBP2, VGLL3, COL5A2, THBS1, TUBB2A, POSTN, MYOF, PDE8B, GSTT2
Column: 1471-2474-13-130.nxml--MRGa
Caption: As shown by Table **2**  Differently expressed MRG between KBD cartilage and healthy cartilageApoptosisBAXBCL2Extracellular matrixCOL5A2THBS1MetabolismPDE8BGSTT2FABP4growth factorIGFBP2IGFBP4POSTNCytoskeleton & cell movementTMSL8TUBB2AMiscellaneousVGLL3SOCS3FER1L3

Paper: PMC3416648
